Paper: PMC11251365 (part 3 of 8)
Source: Rummagene, which extracts columns of genes from supplementary tables. Genes are given as human symbols even where the study used another organism, and not in the table's order.

Column: 12864_2024_10573_MOESM1_ESM.xlsx-b_GEN_IDs-TES_Lightcyan1
Genes (50): ADHFE1 ANGPT1 ARL14 AZIN1 BAALC CCN3 CDS1 CNTD1 CSRP3 DDRGK1 DEPTOR DHRS11 DNAJC5B ESRP1 FBXO32 GNS IMPA1 LRATD2 LRRC40 LUZP2 MC5R MINDY4 MYF6 NBN NIPAL2 NOBOX NOL4 NPBWR1 NPC1 NTAQ1 NUDCD1 PAG1 POLR2K PPP1R26 PPP1R42 RIMS2 RSPO2 SLC12A7 SNTB1 SPIDR ST18 STAB2 TBC1D31 TMEM65 TMEM74 TTPA TUBD1 UTP23 WASHC5 XKR9

Column: 12864_2024_10573_MOESM1_ESM.xlsx-b_GEN_IDs-TES_Orangered4
Genes (69): ALKBH8 AMER2 ARHGEF7 ARL11 CCDC138 CCDC90B CD58 CLN5 CLNS1A COG6 CTPS2 DAW1 DCT DHRS12 EEF1AKMT1 EIF2S3 EXPH5 FGF14 FHL2 FUT4 GRIA4 GTF2F2 GTF3A IFT88 IL17D IL18R1 KLHL1 LIG4 MBTPS2 MED17 MPHOSPH8 MRPL44 MRPL48 MTRF1 NHLRC3 NIPA1 NIT2 NPAS2 OFD1 PANX1 PARP8 PCGF1 PHEX PPEF1 PRSS2 QTRT2 RAB30 RFX8 RGCC RNF149 SCN4A SH3BGRL SH3KBP1 SHISA2 SLC25A30 SLC25A6 SLC5A7 SLC67A2 SLITRK1 SPTSSB ST6GAL2 STARD13 TBC1D8 TCEANC TEX30 TRAPPC2 UGGT2 VTCN1 ZC3H13

Column: 12864_2024_10573_MOESM1_ESM.xlsx-b_GEN_IDs-TES_Royalblue
Genes (136): AASDHPPT ABHD13 ALG11 ALOX5AP ANKRD42 ARHGAP20 ARL13A ATP7B BEND2 C1R C1S CASR CCDC122 CCDC82 CCDC89 CD99 CEP295 CLDN34 CLTRN CLYBL CNKSR2 CNMD CNOT11 CPAP CUL4A CYFIP1 DEUP1 DHRSX DIS3 ECRG4 EPHA1 EPHB6 ERLIN2 EXOSC8 FBXL3 FBXO40 GABRA5 GAS6 GGACT GJB2 GLRA2 GPR143 GPR83 GRPR GUCY2F HMGCL IL1R1 INTS6 ITFG2 JADE3 KATNAL1 KEL KHDC4 KL KLF12 LCK LHX5 LIMS1 LIPT1 LRRC23 LYG2 MBNL3 ME3 MGST2 MICU2 MID1 MLNR MOSPD2 MRPL30 MSANTD4 MTMR2 MTMR6 MZT1 N4BP2L2 NALCN NARS2 NAXD NLGN4X NUP58 PAK1 PDCL3 PDGFD PGR PIANP PIBF1 PICALM POLR3GL PRCP PRKX PROSER1 PROZ PRSS23 RASA3 RASL11A RB1 RCBTB1 RCBTB2 REPS2 RFC3 RFXAP RIOX2 RS1 SACS SH3RF1 SH3RF3 SKA3 SLC15A1 SLC37A1 SLC46A3 SLC9D1 SMAD9 SPART SRPX STXBP5L SYTL2 TBX15 TEAD4 TGDS TMEM114 TMEM255B TNFRSF19 TRPC6 TSC22D1 TULP3 TXLNG TXNDC9 UPF3A USF3 USP35 VEGFD VPS36 VWA8 WDFY2 XK ZAR1L ZNF384

Column: 12864_2024_10573_MOESM1_ESM.xlsx-b_GEN_IDs-TES_Darkorange2
Genes (43): AKTIP ARHGEF18 ATP6V0A4 CAPNS2 CCNE1 CDH13 CEP89 DCP1B DEPDC7 DNAAF1 DUS2 GCSH GLG1 HEATR3 HSF4 IL17C IRX3 LCAT LPCAT2 MLKL MMD2 NUDT21 OPN1SW PDPR PLEKHG4 POP4 PRMT7 RANBP10 RBL2 RFWD3 SIAH1 SLC38A7 TCF7 TDRD12 TENT4B TOX3 TRPM8 TSHZ3 URI1 VAC14 VSTM2B ZCCHC9 ZNF423

Column: 12864_2024_10573_MOESM1_ESM.xlsx-b_GEN_IDs-TES_Plum
Genes (22): ACTN1 ACYP1 ADCK1 AQP8 CAMK2N1 CHRNA6 CIPC FAM161B GFAP HARBI1 HSD17B12 ISM2 JAG2 KATNBL1 LGMN RGS6 RYR3 SAMD15 SIVA1 SLC9A3 SPINT1 UBR1

Column: 12864_2024_10573_MOESM1_ESM.xlsx-b_GEN_IDs-TES_Honeydew1
Genes (34): ABHD14A ABTB1 ASB14 BRCC3 CAMKV CELSR3 CHDH DNAAF6 DNAH1 EEFSEC ERC2 GNAI2 GPR62 HEMK1 HESX1 HEXD HMCES HRH1 HYAL3 IL17RD ITIH4 KLF15 MUSTN1 NAA80 NOL8 NT5DC2 PARP3 POLE3 PPM1M RAD54L2 SLC27A3 SPCS1 VGLL4 ZP1

Column: 12864_2024_10573_MOESM1_ESM.xlsx-b_GEN_IDs-TES_White
Genes (129): ABAT ACAT2 AGTR1 ALDH1L2 ARHGAP44 BGLAP C2CD4C CACNG4 CDH19 CDK5R2 CELF4 CETP CHGA CHODL CHRNA3 CHRNB4 CLPS CNTNAP2 CPLX1 DBH DDC DIRAS2 DNMBP DOC2B DUSP8 EEF1A2 ENO2 EPB41L3 FAM162B FBXO21 FGF1 FGF8 FKBP1B FRZB GALR1 GAP43 GATA2 GATA5 GCH1 GFPT2 GOLGA2 GOLGA7B GPR142 GPR22 GRIN2C GUCA1B HAND2 HAO2 HDAC2 HMX1 HOXA1 HSD11B2 HSPD1 HSPE1 HTR1E HTR2B ID2 IFITM10 INSM1 INSM2 KCNA1 KCNG1 KCNJ10 KCNMB4 KCNRG KCTD4 KIF21A KIF5C LIN28A MAT1A MC2R MC3R MGARP MLLT11 MLPH NADK2 NEFM NGFR NHLH2 NPAS4 NPY NRN1 NTRK1 OGFR OSR2 OTX1 PENK PHOX2B PIGP PLP1 PNMT PPP1CC PRL PTPRN RGS16 RGS4 RINT1 SACK1G SCG2 SEZ6 SLC18A2 SLC23A2 SLC29A4 SLC31A1 SLC35D3 SLC7A11 SLITRK6 SNAP25 SNCA SNCB SNCG SOX10 SSTR5 STC1 STMN2 STMN3 SV2C SYT2 TAGLN3 TAMALIN TCAP TES TH TRPA1 TRPC5 UGP2 VSTM2L XCR1 ZNF276

Column: 12864_2024_10573_MOESM1_ESM.xlsx-b_GEN_IDs-TES_Red
Genes (694): AAAS ABHD11 ABHD14B ACAD10 ACBD4 ACSF3 ACTL6B ACTR3 ADAM23 ADAT1 ADGRA1 ADGRD2 ADGRG2 ADGRL3 ADPGK AGA AGBL5 AHCYL2 AKAP8L AKIRIN2 AKR7A2 ALG3 ALKBH7 AMIGO1 ANAPC11 ANGPTL7 ANO5 ANXA4 AOC1 AP2S1 APAF1 APBB1 APBB2 APOOL ARF6 ARHGAP28 ARL5A ARL6IP1 ARMC6 ARNT2 ASAP2 ASB8 ASCC3 ATG9B ATOH8 ATP1B4 ATP5MC1 ATP5MG ATP5PB ATP6V1F ATP9B ATXN7L3 B3GLCT B4GALT2 B4GALT3 BABAM1 BANP BCAT1 BCL2L13 BCL7A BCL7B BFAR BLK BMP7 BOLA3 BRI3 BRK1 BROX BSCL2 BTBD18 BTK C1GALT1 CA8 CABLES2 CACNA2D3 CACTIN CADM1 CALR CAND1 CAPN15 CAPZA2 CASC3 CBX3 CCAR1 CCDC107 CCDC124 CCDC171 CCKBR CCM2 CCR10 CD320 CDCA8 CDH2 CDK10 CDK2AP2 CENPS CEP41 CERS3 CFAP20 CFL2 CGAS CHCHD2 CHIC1 CHRNB2 CIMAP1B CIRSR CIZ1 CKS1B CLDN12 CLK3 CLN6 CLN8 CLPP CLSTN2 CNKSR3 CNNM2 CNOT12 CNOT9 CNPY2 COG2 COLQ COMMD9 COPA COPE COPZ1 COQ10A CPLANE2 CPN1 CRHR2 CRYGS CS CSNK1E CSNK1G2 CSNK2A1 CTU2 CUX1 CXXC1 CYTH3 DAPK2 DAPL1 DARS1 DCAF15 DCAF8 DCAKD DCLK3 DCTN1 DCTN2 DDA1 DDOST DDX17 DDX23 DDX46 DEDD DENND1B DENND6B DLG1 DMAC1 DNAAF19 DNAAF2 DNAI2 DNAJC9 DNLZ DOK5 DPH1 DPM3 DPY19L3 DPYSL3 DRAP1 DRAXIN DRC4 DSEL DTX4 DVL3 DYTN EDC4 EEF1D EEF1G EGR2 EI24 EIF2AK4 EIF3G EIF5B ELMO2 ELP2 EMC10 EMC4 EMC6 EMC8 EML5 EN2 ENTPD4 ENTPD7 EPRS1 ERCC3 ETFRF1 ETNPPL ETV7 EXOSC1 EXOSC5 FAAP100 FADS6 FAM107B FAM151B FAM219A FAM43B FARSA FASTKD4 FAU FBXL12 FBXL4 FBXO42 FBXW9 FER FEZF1 FGD3 FGF22 FGF3 FHIP1B FNDC9 FOCAD FOXN4 FSD1 FZD6 GADD45GIP1 GALNT10 GAS2L1 GBX2 GCC1 GCNT3 GEMIN6 GNA12 GNAO1 GNL1 GPER1 GPR107 GPR135 GPR78 GPRIN1 GRINA GSDMA GTF3C3 GTPBP6 GULP1 GUSB H2AZ2 HCFC2 HECA HEXIM1 HHLA1 HIGD2A HJURP HK1 HLF HMBOX1 HNRNPA3 HNRNPR HOXD1 HS2ST1 HTRA2 ICE2 IDH3B IFNGR1 IGBP1 IKBIP IKBKG IL17RA IL23A ILDR1 ILF2 ILK IMP4 INKA1 INTS3 IP6K1 IRS4 ISCU ITGB6 ITM2B ITPA JOSD2 KAT5 KAT7 KCNA10 KCNN2 KCNV2 KDELR3 KDSR KEAP1 KITLG KLHL2 KLHL24 KLHL26 KLHL27 KLHL28 LAMTOR2 LAMTOR4 LAMTOR5 LDLRAD1 LGI1 LHFPL4 LIMK1 LMF2 LMNB2 LRBA LRRC55 LSMEM2 LYPLA1 MACIR MAK16 MAN1A1 MAN2A2 MAN2B2 MANEA MANF MAP3K21 MAP9 MAPRE3 MAT2B MBNL1 MCAT MCF2L2 MED1 MED11 MED16 MED28 MEPCE METTL1 MFAP1 MFHAS1 MFSD8 MGMT MLH1 MLLT6 MOGS MORC3 MPZL1 MRGBP MROH1 MRPL10 MRPL12 MRPL17 MRPL2 MRPL24 MRPL28 MRPL34 MRPL41 MRPL42 MRPL49 MRPL51 MRPS15 MRPS16 MRPS18B MRPS18C MRPS23 MRPS24 MRTFA MRTO4 MST1 MSX2 MTDH MTMR8 MVD MXD1 MYADML2 MYO10 MYO1E MYO5C MYT1L NAA40 NABP2 NACA NAXE NCOA2 NCSTN NDUFA2 NDUFB4 NDUFB6 NDUFB7 NDUFS8 NEK8 NEMP2 NFIC NFYC NHLRC2 NHP2 NICN1 NKX3-1 NME6 NOAZFP NOB1 NOC3L NOP56 NPLOC4 NPTX1 NPW NPY4R2 NPY5R NRF1 NRIP1 NUDT16L1 NUP153 NUP98 NXF1 OGDH OST4 OTOR OTUB1 OTULINL OVCA2 OXSR1 PA2G4 PAICS PAK2 PAQR3 PARPBP PCNX4 PDK2 PDYN PELI1 PEX1 PFKM PGAM1 PGAP1 PGAP2 PGLS PGPEP1 PHC2 PHKA2 PHKG1 PI4K2A PIGN PIN4 PITPNM1 PLCL1 PLCL2 PLOD2 PLPP6 PLXNB2 PMVK PNPO POLR2B POLR2G POLR3D PORCN PPP1CA PPP1R12B PPP2CB PPP2R1A PPP2R2C PPP6C PPP6R2 PRCC PRDM5 PRKAB2 PRKAG1 PRKCZ PRPF39 PRSS57 PSMB3 PSMB4 PSMD13 PSMD3 PTAR1 PTDSS1 PTGES3 PTGES3L PTPN22 PTPN7 PUF60 PUM2 PURB PXDN PXMP4 PYURF QKI QPCTL QSOX1 RAB39B RAB3GAP1 RAB3GAP2 RAB43 RABIF RAD23A RALB RALYL RBL1 RCHY1 REEP6 RELA RET REV1 RFXANK RNF126 RNF139 RNF212B ROCK2 RPA1 RPL12 RPL13A RPL22 RPL35 RPL6 RPP21 RPRML RPS26 RPS27 RPS29 RPS6KA3 RRP8 RRS1 RTKN RWDD1 S100A13 SACK1F SATB2 SBNO1 SCAF4 SCG3 SCRIB SCRN1 SDF2 SDHC SEC24B SEC24C SEMA3E SEMA3G SENP1 SERINC5 SERPINF2 SESN3 SETD7 SF3B4 SGCA SHARPIN SHC1 SIDT2 SIRT6 SLC12A1 SLC17A8 SLC22A15 SLC25A5 SLC35B1 SLC35F2 SLC38A6 SLC41A2 SLC4A1AP SLC7A2 SLX9 SMARCAD1 SMC1B SNAPIN SND1 SNRNP25 SNRNP27 SNRPA1 SNX1 SNX12 SNX13 SNX27 SNX9 SOCS1 SOCS6 SP1 SP2 SP5 SPCS3 SPOPL SPTLC1 SPX SREK1 SRRM3 SSBP4 SSU72 STAM STAT6 STBD1 STC2 STK26 STK4 STRA6 STRIT1 STRN3 STUB1 STUM STX5 SUPT4H1 SVBP SYCP2 SYN2 SYNCRIP SYT11 TADA3 TAF10 TAF6L TAF9B TBC1D10A TBC1D13 TBC1D2B TBCD TECR TENT2 TERF2 TEX264 TFAM THAP11 TIFA TIMCC TJP3 TKFC TMBIM6 TMCC2 TMEM106B TMEM109 TMEM115 TMEM121B TMEM127 TMEM141 TMEM161B TMEM165 TMEM229B TMEM25 TMEM26 TMEM54 TMIGD1 TMTC4 TMUB1 TMX2 TMX3 TMX4 TNFRSF8 TNFSF4 TNPO2 TNPO3 TNS3 TOMM6 TRA2A TRAF6 TRAF7 TRIM3 TRPT1 TRPV3 TTC24 TTC33 TTC5 TTYH3 TUBB4B TXN2 UBA1 UBALD1 UBE2C UBE2D1 UBE2V2 UBE3C UBL5 UBL7 UBR2 UBXN1 UNC45A UQCR10 UQCR11 USP21 USP39 UTP14A UTP4 VPS4A WDR33 WWP2 XKR8 XPO6 XPO7 XRCC1 YARS1 YBX3 YES1 YKT6 YTHDC1 YTHDF3 YWHAG ZBTB17 ZC3H3 ZDHHC12 ZDHHC17 ZDHHC21 ZFAND3 ZFC3H1 ZFP64 ZMAT4 ZNF207 ZNF346 ZNF407 ZNF513 ZNF589 ZNRF1 ZPR1

Column: 12864_2024_10573_MOESM1_ESM.xlsx-b_GEN_IDs-TES_Violet
Genes (88): AIG1 ARHGAP18 BPNT1 CALHM5 CCDC170 CCN6 CCSAP CEP43 CRIPT DACT2 DISC1 DRC8 ECHDC1 EIPR1 ELOVL5 EML4 ENPP3 EXO1 EZR FUCA2 GCFC2 GPR137B GTF2A1L HDDC2 HINT3 HSP90AB1 HTR1B IAH1 IHH ITSN2 KCNE4 KCNF1 KCNK17 KCNS3 KIF26B KLHL31 LGALS8 LIN28B LRPPRC LTV1 MAP10 MCM9 MRPS10 MTRF1L MYO6 NR2E1 NUP133 OLIG3 OPN3 OPRM1 PACC1 PACRG PCYT1A PHF10 POPDC3 PPP4R3B PRIM2 RAB4A RBM34 RHOU RIMS1 RPF2 SACK1B SCML4 SERAC1 SLC17A5 SLC18B1 SLC29A1 SLC66A3 SOD2 SSTR4 SUPT3H TAAR1 TBC1D32 THADA TINAG TMEM181 TRAPPC3L TRDN TRIP13 TTC32 TUBE1 UBXN2A URB2 USP45 WIPI2 XKR5 ZC3H12D

Column: 12864_2024_10573_MOESM1_ESM.xlsx-b_GEN_IDs-TES_Lightcyan
Genes (135): AAK1 ABCG1 ACP6 AGRN AHNAK2 AIFM1 APC2 ARL14EP ATAD3A ATP2B2 ATP5ME ATP5PF BAG5 BCAN BCAP29 BNC2 BOD1 CARD8 CCDC12 CCNL2 CCT8 CEMIP CEP20 CHST4 COPS4 CRTC1 CSNK1A1 CXXC4 CYCS DCX DNAJB11 DNAJB6 DOCK7 DOCK9 EIF2B3 EIF3H EIF5 EXOSC7 FAM13C FANCF FGF6 FN3K FRG1 GABARAPL2 GLI3 GNAI3 HCK HELZ2 HNRNPD HSPG2 IER3IP1 IKZF4 ILKAP ISCA1 ISY1 JAG1 KANK4 KGD4 KMT2E LAMA2 LAMA5 LAMB2 LAMC1 LAMP1 LAMTOR3 LRP1 LSM5 MACF1 MAEA MBD5 MDH1 MED13L MFF MICOS10 MIGA2 MLXIPL MTSS2 MXRA5 MYO5A NARS1 NDUFA12 NDUFB1 NDUFB9 NEB NELFB NFAT5 NOTCH1 OTOGL PARD3B PDIK1L PFDN4 PHC3 PHIP PKD1 PKN3 PLXNB1 PMEPA1 POLR2E POLR2L POMP PPP2R2D PREX2 PRKAR1A PSMF1 PSMG1 PTRH2 R3HDM1 RAD51 RBM17 RTCB SAMHD1 SCUBE3 SELENOK SET SETD5 SIX1 SKP1 SLC16A3 SLC26A2 SLC43A2 SOD1 SOX13 SRP19 SYCP3 TCF7L2 TCTN3 TMEM167A TMEM263 TMEM59 TPST1 UBN1 UFD1 VPS29 ZC3H6 ZNF469

Column: 12864_2024_10573_MOESM1_ESM.xlsx-b_GEN_IDs-TES_Darkred
Genes (147): ADCY9 ADD1 AFDN ALDH9A1 ALG2 AP3B1 AR ARHGAP12 ARHGEF38 ASAP1 ASIP BMPR2 CAMSAP2 CARMIL1 CCDC88C CDKL5 CDO1 CHPF CHST9 COL4A5 CRIM1 CTTN CYP19A1 DAAM1 DAAM2 DDAH1 DENND3 DENND4A DGKQ DIP2B DIXDC1 DMD EIF4E3 ELMO1 ELOVL1 ENDOV ENPP2 EPAS1 EPB41L4A EPHA4 EPHA5 ERC1 ETNK1 ETV4 FAHD1 FAM168A FBXO46 FGL1 GAB3 GATA4 GLRX2 GLS GRB2 GTF3C5 HIF1A IL17A IQGAP1 ITGAV JAK2 JSRP1 LCT LMO7 LRCH1 LRFN1 LTK M1AP MAML2 MAN2A1 MAP3K1 MCRIP1 MDFIC MEGF10 MIDEAS MINDY2 MON1A MRPS11 MTHFD1L MTUS2 MYO16 MYO1B MYO1D NEDD9 NFKBIZ NLN NPAS3 NTHL1 OSBPL7 PANK3 PATJ PCDH7 PCGF5 PDE5A PDZD2 PEX11B PEX12 PGM2L1 PGP PIEZO2 PLCB1 PPA2 PPM1G PROX1 PTPRD PTPRE PTS RAB8B RABEPK RABL2A REC114 RIN2 RLBP1 RNF150 RNF217 RRAGC SCRT1 SCUBE1 SEMA6D SERF2 SGPP1 SH3D19 SHROOM2 SLC1A1 SLC22A23 SMIM38 SNUPN SOAT1 STT3B TAC1 TAF11 TBC1D5 TJP2 TLCD4 TMEM106C TMEM234 TMEM240 TMTC2 TSPAN33 UAP1 VLDLR WASHC4 WBP1 WDFY1 WDR18 WIPF2 WWP1 XYLT2 ZFAND2B

Column: 12864_2024_10573_MOESM1_ESM.xlsx-b_GEN_IDs-TES_Orange
Genes (123): AARS2 ABCG5 ABHD12 ACBD3 ADAM17 ADGB ALKAL2 ANAPC1 ANKEF1 ANKRD6 APMAP APOB ARID1B ASRGL1 BCL11A BCL2L11 BIRC5 BMP2 CAPN11 CEP162 CFAP61 CLIP4 COQ3 COQ8A CPSF3 CRYBG1 CUL9 DDO DDX43 DSTN DZANK1 E2F6 EML6 EPB41L2 EPM2A FAM184A FAM228B FAM89A FERMT1 FEZ2 FOXN2 GABRR1 GALNT14 GDF7 GJA10 GLO1 GNPAT GRM1 GTF2H5 HAAO HAO1 HEY2 ITGB1BP1 KAT14 KIZ LAMP5 LAPTM4A LCLAT1 LIN9 LRP11 MAP3K5 MAP7 MATN3 MDGA1 MED23 MMS22L MMUT MSGN1 MSH2 MTFR2 MTO1 MYB NKX2-2 NOX3 ORC3 OSTM1 PDCD2 PGBD5 PGM3 PIGM PIH1D1 PLN PM20D2 POLH PPP1R21 PRSS35 PYGB RCAN2 RHOB RHOQ RMDN2 RNASET2 RNF146 RNF8 RPS27A RRAGD RRP36 RSPH9 RTN4IP1 SDCCAG8 SLC25A27 SLX4IP SMC6 SMYD2 SMYD3 SPTBN1 SRBD1 TDRD15 TFB1M TIAM2 TMEM18 TP53I3 TPO TSTD3P UBE2J1 UBE3D VRK2 VTA1 WDR27 WDR35 WDR64 WTAP XRN2

Column: 12864_2024_10573_MOESM1_ESM.xlsx-b_GEN_IDs-TES_Yellow
Genes (598): A2M ABCC8 ABI3BP ACAD8 ACKR3 ACOX1 ACP5 ACTA1 ACTA2 ACTB ACTG2 ADAM15 ADAM19 ADAMTS1 ADAMTS10 ADAMTS3 ADAMTS8 ADAMTSL2 ADCY5 ADGRA2 AEBP1 AFAP1L2 AHDC1 AICDA AK8 AKR1D1 ALDH7A1 ALX4 AMH AMIGO3 AMOTL2 ANAPC13 ANGPT2 ANGPT4 ANGPTL2 ANKRD44 ANTXR1 ANXA5 ANXA6 APCDD1 APCDD1L APELA API5 APLN APLNR APP AQP1 ARAP3 ARHGAP10 ARHGAP25 ARHGEF17 ARHGEF6 ARPC1B ARSG ASAP3 ASPHD2 ASPN ATP5MK ATP6AP1 ATP6V0A1 ATP6V1H B3GAT1 BAK1 BASP1 BBS9 BCL2 BDH2 BMP1 BMP4 BMP6 BOC BSG BST1 BTBD3 BTC C1QL1 C1QTNF1 C1QTNF5 C1QTNF7 C2CD3 C7 CALD1 CAPN6 CARNMT1 CAVIN2 CCBE1 CCDC102A CCDC3 CCDC80 CCN4 CCN5 CCNF CCNG1 CD93 CDC42EP1 CDH11 CDH5 CDKN1B CDS2 CEBPD CENPC CERCAM CGRRF1 CHST15 CHST3 CILP CILP2 CKB CKS2 CLCNKA CLGN CLMP CLXN CMKLR1 CNN1 CNTFR COL12A1 COL14A1 COL15A1 COL16A1 COL18A1 COL1A1 COL1A2 COL20A1 COL3A1 COL4A1 COL4A2 COL4A3 COL4A4 COL5A1 COL6A1 COL6A2 COL6A3 COLEC10 COLEC11 COMP COXFA4L2 CP CRIP1 CRIP2 CRTAP CRY2 CSF1 CSNK2A2 CSPG4 CSRP1 CST7 CTNNA1 CTNNBL1 CTTNBP2NL CYGB DAB2IP DACT1 DBN1 DCN DDR2 DES DFFB DIPK2B DKK3 DLC1 DLL1 DLX3 DPEP1 DPT DR1 DUSP7 DYSF EBF1 ECE1 ECM2 EDIL3 EDN2 EDNRA EDNRB EFHD1 EFNB1 EGFLAM EMC1 EMID1 EMILIN1 EMX2 ENG ENTPD2 EOGT EPOP ESAM ESR1 ETS1 EVA1B EVI2B EXTL1 F2RL2 FAM124B FAM171A2 FAM180A FAM20A FAM3C FBLN1 FBN3 FDX2 FERMT2 FEV FGF7 FGFBP3 FGFR2 FGR FHL1 FHL3 FHL5 FIBIN FILIP1L FKBP10 FKBP15 FLI1 FLRT3 FMOD FN1 FNDC1 FOXD2 FOXL3 FSTL3 FZD4 FZD8 G0S2 GAB2 GALNT15 GASK1A GATA6 GID4 GJA4 GJC2 GLI2 GLIPR2 GLIS2 GLRX5 GLUD1 GLYR1 GM2A GPC4 GPR20 GPX3 GPX8 GRK5 GSC GSN GYG1 GYPC HAPLN3 HCN3 HECTD2 HEG1 HEYL HHIP HIC1 HOXA10 HOXA7 HOXA9 HOXB7 HOXC9 HSPB1 HSPB7 ID3 IGF1 IGFBP4 IGFBP7 IKBKE IL13RA1 IL15RA INPPL1 INSYN2B ISLR ITGA1 ITGA11 ITGA3 ITGB1 ITGB3 JDP2 JPH2 KCNB1 KCND2 KCNH4 KCNJ8 KCNQ5 KCTD1 KDR KIAA0040 KIAA1210 KLF2 KLHDC8A LAMB1 LAMC3 LHFPL6 LHX9 LIMS2 LMCD1 LMNA LMO4 LMOD1 LMOD3 LOXL2 LPAR4 LPL LRAT LRRC17 LRRC3C LRRTM4 LTBP2 LUM LYPD6 LYVE1 LZTS1 MAP3K20 MAPKAPK2 MARVELD1 MATR3 MCF2L MCRIP2 MEGF6 MEIS1 MEOX2 MFAP4 MFAP5 MFGE8 MGLL MISP MKX MMD MMP2 MMP28 MMRN2 MSC MSL2 MSRB3 MTCL2 MXRA7 MXRA8 MYCT1 MYH10 MYH11 MYL9 MYLK MYOCD NAPB NAPRT NCALD NDP NES NEURL1B NFIB NFKBIA NFU1 NGF NHERF2 NHSL2 NIBAN2 NID1 NID2 NKAIN2 NKX6-1 NOS1AP NOS3 NR2F2 NRP1 NRP2 NRTN NTN1 NTRK2 NUB1 NXPE3 OAF OAZ2 OGN OLFML1 OLFML2B OPA1 OSR1 OSTN OXTR P2RX1 PALLD PALM PALMD PCDH1 PCDH18 PDE2A PDE4B PDE9A PDGFB PDGFC PDGFRA PDIA4 PDLIM3 PEX16 PFKL PGC PGGHG PHKA1 PHOSPHO1 PIGL PIK3C2B PKD2 PLA2G4A PLCXD2 PLK2 PLPP2 PLTP PLXDC1 PLXNC1 PMP22 POLR2J POMT1 POPDC2 PPDPF PPIL4 PPP1R36 PPP1R3C PPP3CA PRELP PRNP PROKR1 PRPF18 PRR36 PRRX1 PRRX2 PRSS56 PRTFDC1 PTPN14 PTPN5 PTPRK PTTG1IP PXDC1 RAB22A RAD21L1 RAE1 RALGDS RAMP2 RARG RARRES2 RASD1 RBM46 RBMS1 RECK RELL1 RER1 RERG RERGL RGMA RGS10 RHOC RHOG RHOJ RIMKLB RIMS3 RIOK2 RNF208 ROBO4 RPH3A RPRM RPS6KB2 RUNX1 RUSC1 S100A11 SCARF1 SCARF2 SDC2 SDC3 SDSL SEC31A SELENOP SEMA3F SEMA4G SENP7 SEPTIN4 SEPTIN7 SERPIND1 SERPINF1 SERPINH1 SESN1 SFRP1 SGSM1 SH2B3 SH2D3C SHISA4 SLC26A9 SLC35F5 SLC37A2 SLC6A11 SLC8A1 SLC9A7 SLIT3 SLITRK3 SMAD1 SMAGP SMO SNAI1 SNAI2 SNRNP200 SOD3 SOX18 SPARC SPEG SPRY1 SPRY2 SPRY4 SPTLC2 SRSF5 SSPN SSTR1 ST3GAL1 ST3GAL2 ST6GALNAC1 ST8SIA5 STARD3NL STON1 STT3A SUSD4 SYNGR2 SYNPO SYNPO2 TACR1 TACR3 TAGLN TAMM41 TBX2 TBXA2R TCF21 TCF7L1 TCHP TCIM TDRD7 TEK TEX12 TGFBR2 TGFBR3 THAP12 THBD THBS1 THBS2 THBS3 THY1 TIE1 TIMP2 TIMP3 TIMP4 TINAGL1 TIPE3 TM4SF18 TMA16 TMEM100 TMEM150A TMEM179 TMEM200B TMEM204 TMEM275 TMEM50B TMEM59L TMEM86A TMEM97 TNC TNFAIP2 TNFAIP6 TNS1 TNS2 TOMM5 TPM1 TRIM47 TRMT10C TSC22D3 TSPAN14 TSPAN18 TWIST1 TWIST2 TWSG1 TXN TXNIP UBLCP1 UNC5B USO1 VASH1 VCL VEPH1 VIM VSIR VWA3A VWCE WNT5B YAP1 ZBBX ZBTB47 ZCCHC24 ZDHHC4 ZEB2 ZFP36L2 ZMYND11 ZNF703 ZNF710 ZYX

Column: 12864_2024_10573_MOESM1_ESM.xlsx-b_GEN_IDs-TES_Thistle2
Genes (45): ADPRHL1 AP1S2 ARX ASMTL ATM CARS2 CASP2 CHST10 ERCC5 FAN1 FANCB FOXM1 FRMPD4 GYG2 HS6ST3 IL1RAPL1 INPP4A INTS4 LNX2 MGAT4A MIPEP NEK5 NHS NIPA2 NMUR2 NR0B1 OCA2 PCCA PLCXD1 POGLUT2 PRPS2 PUDP RAB9A RNF6 SAT1 SLITRK5 TFAP2E THSD1 TMEM182 TMEM47 TMEM8B TRIM13 UNC50 USPL1 VWA3B

Column: 12864_2024_10573_MOESM1_ESM.xlsx-b_GEN_IDs-TES_Lightpink4
Genes (42): ADCY7 BCO1 CA5A CARMIL2 CENPN CMC2 CMIP CMTR2 CYLD DHX38 DRC7 ENKD1 EXOC3L1 EXOSC6 FCSK FOXL1 FTO GFOD2 GINS3 HERPUD1 HSD17B2 KCNG4 KLHDC4 MBTPS1 MEAK7 MTHFSD NAT1 NUP93 OGFOD1 PLCG2 PNP POLR2C PPP1R3E SDR42E1 SF3B3 SLC12A3 SLC6A2 SLC7A6 SLC7A6OS TRADD ZDHHC7 ZNF319

Column: 12864_2024_10573_MOESM1_ESM.xlsx-b_GEN_IDs-TES_Mediumpurple3
Genes (55): ACTN2 AGPAT5 AKAP12 ARFGEF3 B3GAT2 CCR6 CDC40 CEP57L1 CNIH4 CNR1 COL19A1 COL21A1 COL9A1 DEGS1 DISP1 DTL EGLN1 FILIP1 FRMD1 GINM1 HACE1 INTS5 LATS1 LPIN1 LYRM2 METTL24 MOXD1 MSH5 NCOA7 NEIL2 OGFRL1 PINX1 PKIB POLR1C RARS2 RNASEH1 RNGTT SCRG1 SFT2D1 SLC16A10 SLC22A2 SMPDL3A SNTG2 SNX14 SPRTN STXBP5 SUMF1 TFAP2D TMEM242 TPD52L1 TRAF5 TRAPPC12 UTRN WASF1 ZBTB24

Column: 12864_2024_10573_MOESM1_ESM.xlsx-b_GEN_IDs-TES_Lightsteelblue
Genes (17): ANXA13 CHMP4C DPYS FER1L6 GGH MATN2 MCMDC2 MIB1 MRPL53 MTBP RIPK2 RMDN1 RRM2B TMEM64 TP53INP1 TRHR XKR4

Column: 12864_2024_10573_MOESM1_ESM.xlsx-b_GEN_IDs-TES_Purple
Genes (210): AADAC ABHD17C ADAMTS15 AGR2 AGR3 AK3 ALDH1A1 ALDH8A1 AMN APOBEC2 AQP5 ASDURF ATP13A4 ATP6V0D2 AUTS2 B3GALT5 BRD8 BTBD10 BTG1 C9 CALCR CAPN8 CAPSL CCDC112 CCDC43 CCDC78 CCL20 CD164L2 CD79B CD82 CDHR3 CDHR4 CDKN1A CDX1 CEBPA CFAP73 CHP1 CHRM3 CLDN10 CLRN3 COCH CRABP1 CUBN DDX18 DFFA DHRS3 DNASE1L3 DPP4 ECM1 EFEMP1 EFHB ELF3 EPCAM ERBB3 ETNK2 EXOC3L4 F3 FAM107A FBXL22 FGL2 FOXA1 FOXC1 FOXO3 FRK FRMPD2 FYB2 GABRD GAS2L2 GC GIPC2 GJB1 GPRC5C GPX2 GRB7 HADH HGD HGFAC HNF1B HNF4A HOGA1 HOXA2 HOXA3 HOXA4 HOXA5 HOXB8 HOXD4 HOXD8 HOXD9 HS3ST1 IL10 IL22RA1 IQGAP2 IRX2 IRX5 ITGB4 JCHAIN KCNJ15 KCNJ16 KIF16B KRT18 KY KYNU LEAP2 LGSN LIMD2 LIPC LIPI LMO2 MALL MAN1C1 MAP1LC3A MAPK4 MAPK6 METTL26 MIOX MME MPZL2 MYO7A MZB1 NCS1 NHERF1 NOS1 NOX1 NUAK2 OCLN ORM2 P2RY4 PAX2 PCK1 PDX1 PDZK1IP1 PERP PHGDH PHLDA1 PKHD1 PLA1A PLAAT1 PLAT PLCB4 PLSCR1 PPP1R1B PRICKLE4 PTGES PTGS1 PTN RASL10B RASSF9 REG4 RGS2 RHOV RMI1 ROR2 RP2 RSPO3 SALL1 SEBOX SEMA3B SFT2D2 SGK1 SGMS1 SGPL1 SH3BGRL2 SH3TC1 SIM2 SLC13A2 SLC23A1 SLC25A29 SLC26A3 SLC34A1 SLC4A2 SLC5A11 SLC60A1 SLC7A13 SLC7A9 SMIM24 SNTN SORL1 SOX6 SOX7 SPAM1 SRD5A2 SREBF2 ST3GAL5 ST6GALNAC2 SULT1C4 SYTL1 TAOK3 TC2N TFAP2B TGIF1 TGM2 TM6SF2 TMED6 TMEM139 TMEM213 TMEM269 TMEM72 TMPRSS2 TNFRSF18 TNFRSF6B TNFSF10 TRPV4 TSPAN1 TSPAN8 UPK1B VILL VWA5B1 WDCP XIRP1 ZNF750

Column: 12864_2024_10573_MOESM1_ESM.xlsx-b_GEN_IDs-TES_Greenyellow
Genes (288): ABCA1 ABCA2 ABCC5 ACSBG1 ADORA2A AFF4 AFG3L2 AKAP9 AMFR ANKRD11 ANKRD17 APPL1 ARHGAP32 ARHGEF4 ARID4B ARIH2 ARPC2 ASH1L ATAD2B ATP6V0C ATRX B3GNT2 BAZ2B BCAS2 BCR BEND6 BIRC6 BLOC1S3 BMP10 BPTF BRMS1L BRWD1 BTAF1 BUB3 BUD23 C2CD5 CCDC186 CDC25A CDC42BPA CDK13 CEP135 CEP192 CHD1 CHD4 CHD6 CHD7 CHD9 CLASP2 CLDN25 CLTA CLTC CLTCL1 CNBP COL28A1 COX6A1 CPT1A CREBRF CRYBG2 DGKH DICER1 DMBT1 DMXL1 DNAH10 DOCK5 DOHH DOP1B DST DTNA DYNC1H1 ECD EIF2S2 EIF3A EP300 EP400 ERN1 FANCA FASN FAT1 FAT3 FKBP14 FLNB FNBP1L FREM1 GARRE1 GCN1 GOLGB1 GOLM2 GPATCH8 GPX4 GREB1L GTF3C1 GUCY1A2 HDAC7 HEATR5A HECTD4 HELZ HERC1 HERC2 HIPK1 HUWE1 IGF2R ITPR2 JARID2 KDELR2 KDM6A KIAA1958 KIF13B KMT2A KMT2C KMT2D KPNA1 L3HYPDH LARP1 LIMD1 LPP LRCH2 LRP1B LRP4 LRP6 LRRC20 LRRC39 LRRFIP1 LRRN2 LYST MAMLD1 MAST4 MDN1 MED12 MED6 MGA MLF2 MPDZ MRPL22 MRPS7 MTOR MTR MYCBP2 N4BP2 NAA16 NAT9 NAV2 NBEAL1 NCOA3 NCOA6 NCOR1 NDUFC2 NEDD4 NF1 NFATC2 NFX1 NIPBL NOTCH2 NPPC NSD1 NSMF NUDT1 NUP210 OGT OSBPL6 PCSK7 PDE3A PDHA1 PEAK1 PIK3CA PKN2 PLCH2 PLD1 PLEKHG1 PLXNA1 POLR1A POLR2A POP5 PRKAA2 PRKDC PROC PRPF8 PRR14L PRRC2B PRRC2C PSMD7 PSPC1 PTCRA PTGER3 PTPRB PTPRF PTPRM PURG QSER1 RALGAPA1 RALGAPB REEP2 REST RFLNB RICTOR RIF1 RIMBP2 RMI2 RNF213 RPGR RPGRIP1L RPL29 RYR2 SAR1A SASH1 SDHB SDR42E2 SEC16A SERF1A SETD1B SETD2 SFMBT1 SHISA3 SHLD1 SHPRH SIPA1L2 SLC38A1 SLC5A1 SLC7A5 SMARCA2 SMG1 SNRPD1 SNRPG SNW1 SNX29 SON SPAG9 SPEN SPTAN1 STRN SUMO2 SVEP1 SYNE2 SYNE3 SYNJ1 SYNM TANC2 TAOK1 TDRD6 TET1 TET2 TLN1 TLN2 TMEM250 TMPRSS9 TMT1A TNRC6B TOPAZ1 TP53BP1 TPR TRAF3 TRANK1 TRIO TRIP11 TRRAP TSC1 TTC3 TWF2 UBR4 USP34 USP49 USP54 USP9X UTP20 VPS13C VPS13D WDFY3 WDR45B WIPF1 WTIP XRN1 YIPF3 YLPM1 YPEL4 ZBTB20 ZBTB34 ZBTB37 ZC3H11A ZDHHC8 ZFYVE26 ZHX3 ZNF236 ZNF292 ZNF462 ZNF516 ZNF704 ZNFX1 ZZEF1 ZZZ3

Column: 12864_2024_10573_MOESM1_ESM.xlsx-b_GEN_IDs-TES_Darkturquoise
Genes (127): ABCE1 ABLIM2 ACOX3 ACSL1 ADGRA3 AFAP1 ANAPC4 AP5S1 ASB5 BANK1 BEND4 CACNA1C CAMK2D CASP3 CASP6 CBR4 CC2D2A CCDC149 CCKAR CCSER1 CD38 CLDN23 CLRN2 CNOT7 COMMD8 CPZ CSGALNACT1 CWH43 CYTL1 DHX15 DKK2 DNAJC17 ELF2 ENPEP EVC EXOC1L FAM149A FBXO8 FCHO1 FGFBP2 FHIP1A GABRA2 GAR1 GLRA3 GLRB GPM6A GRIA2 GRID2 GRK4 GRPEL1 HPGD HPSE IL4I1 IMMT INPP4B INTS10 JAKMIP1 KCNIP4 KIT KLB LEPROTL1 LIAS LNX1 LRP2BP LRRC66 LYAR MANBA MAPK10 MCUB MICU3 MTNR1A NAF1 NCAPG NCBP1 NDUFC1 NEK1 NMU NPNT NSG1 NSUN7 NUDT6 OCIAD2 PAPSS1 PDGFRL PDLIM5 PDS5A PDZRN3 PI4K2B POLN PPARGC1A PROM1 PRP4K PTPRA QDPR RAB28 RBM47 RBPJ RD3L RSPH4A RXFP1 SCLT1 SDAD1 SEPSECS SGCB SLC10A7 SLC30A9 SLC9B2 SLIT2 SMIM19 SORBS2 SORCS2 STK32B STX18 TBC1D19 TBCK TMEM129 TNIP2 TRAPPC11 TRMT10A TRMT44 TRMT9B TTC29 WFS1 ZCCHC4 ZDHHC2 ZNF518B ZNF827

Column: 12864_2024_10573_MOESM1_ESM.xlsx-b_GEN_IDs-TES_Ivory
Genes (61): ABCC3 ABHD6 ACKR5 ADA ADA2 ALAS1 ANO8 B3GNT9 CHRNA4 CIAO2B CPLX2 CSPG5 CYP11A1 DHCR24 ENDOU FAM240A FKBP11 GDPD5 GJA1 HMGCS1 HSD3B1 HSPA9 IGFBP2 IL10RA IRF4 LHFPL5 MARF1 MSMO1 NFE2L2 NGB NIPSNAP2 NPC2 NRN1L OLFML3 PCDH8 PDE7B PDLIM4 PEF1 PGAP6 PLEKHA6 PMM1 PRR15 RGS19 S1PR3 SCD SMAD7 SREBF1 STAR STK16 STKLD1 SUN1 TESC TF TLCD1 TMEM119 TMEM132A TMEM208 TMEM35A TSPAN6 TTYH2 VAMP8

Column: 12864_2024_10573_MOESM1_ESM.xlsx-b_GEN_IDs-TES_Skyblue1
Genes (27): ATPAF1 CC2D1B CCDC17 CFH CIP2A CPT2 CZIB DIO1 DYNLT4 EPS15 GPR88 LRRC41 MKNK1 MMACHC NSUN4 PARD6B PARS2 PCSK9 PODN RWDD3 TMEM205 TMEM53 TSEN15 UQCRH UROD VSTM5 ZFYVE9

Column: 12864_2024_10573_MOESM1_ESM.xlsx-b_GEN_IDs-TES_Darkgrey
Genes (106): ABITRAM ACOT13 ADCY8 AMPH ANKRD46 ANKS6 ARFGEF1 AZIN2 BFSP2 CAP2 CD5 CDH20 CHMP5 CLUL1 CPNE3 CPQ CTCFL CTHRC1 CYRIB DCDC2 DECR1 DERL1 DLGAP1 DNTTIP2 DSC1 DSCC1 DSP DUSP22 EBAG9 ECI2 EDEM1 EMC2 ENY2 ERICH5 ESCO1 EVA1A EXT1 GABRG2 GADL1 GALNT12 GDAP1 GFOD1 HAS2 HDAC4 HECW1 HJV HNF4G IMPACT IRX1 KCNK13 KHDRBS3 LAPTM4B LIPH LRP12 LRP3 MBD4 MBP MED10 MED15 MREG MRPS25 MTERF3 NEBL NECAB1 NHLRC1 NINJ2 NQO2 NSMCE2 OTUD7B OXR1 PAGR1 PARD6G PI15 PP2D1 PPDPFL RAD21 RIDA RUNX1T1 SDK2 SEC23IP SLC25A32 SLC26A7 SMPX STAU2 STEAP4 SVOP SYBU TAF2 TATDN1 TCF24 TCFL5 TCTN2 TGS1 THOC1 TMEM255A TMEM70 TMEM71 TNFRSF11B TOX TRIQK TSNARE1 UMAD1 VXN ZBTB10 ZHX1 ZNF521

Column: 12864_2024_10573_MOESM1_ESM.xlsx-b_GEN_IDs-TES_Mediumorchid
Genes (28): ABHD15 ANKLE2 FBRSL1 GNB1L GOLGA3 GP1BB GSC2 HSPB2 LACTBL1 LCN15 MRPL40 PPIL2 PUS1 SDF2L1 SDR16C5 SLC25A1 SLC8B1 SNAP29 TBX5 TFAP4 TMEM238 TRMT2A TTC28 TXNRD2 ULK1 VPREB3 XBP1 YDJC

Column: 12864_2024_10573_MOESM1_ESM.xlsx-b_GEN_IDs-TES_Bisque4
Genes (40): ADI1 ADSS2 AFG1L AHI1 ARMC2 ATP6V1C2 CCDC28A CCDC85A CEP85L CFAP36 DCPH1 EDARADD ERICH1 FAM120B FIG4 GFRAL HMGN3 KIDINS220 KLHL29 KLHL32 LYPLAL1 MTIF2 NBAS NDUFAF4 NFKBIE NMBR OVOL2 PDSS2 PEX13 PLA2G7 PREPL SDC1 SF3B5 SH3YL1 SLC60A2 SNX3 SOX21 SPATA17 TRIM67 UST

Column: 12864_2024_10573_MOESM1_ESM.xlsx-b_GEN_IDs-TES_Darkmagenta
Genes (99): ACCS AHNAK ALKBH5 ANKHD1 ARHGAP29 ASPM ATAD5 ATG14 ATP11A BARHL2 BMP15 CAMK1 CARHSP1 CENPE CEP350 CFAP221 CFAP46 CLDN19 CLEC19A CPLANE1 CRH CTRL DAGLA DEXI DLGAP2 DMTF1 DNAH12 DNAH3 DNAH8 DOP1A DPM2 DYNC1I2 E2F4 ECPAS ELP1 FAM110B FAM174A FAR1 FMR1 FOXJ2 FOXK1 FOXRED1 FZD9 HECTD1 HINT1 HMGA1 HMOX1 HRAS IFT172 IL5RA JAGN1 KCNJ5 KDM4C KLHL5 LRRC8C LY75 MADD MAP1A MKLN1 MRPL20 MYL1 MYOG NOCT NPVF NSD3 NSUN2 NTN3 NUMB PCNT PHF3 PIKFYVE PLD6 PPP1R1C PPP4R3A PSMG4 ROCK1 RTTN SBF2 SERTM1 SGMS2 SPAG17 SSBP3 TBL1X TECPR2 TLNRD1 TMF1 TRIP12 TUBGCP4 TUSC1 UBQLN1 UBQLN4 USH2A WDR77 XYLT1 ZBTB11 ZFR ZMYM2 ZNF106 ZNF148

Column: 12864_2024_10573_MOESM1_ESM.xlsx-b_GEN_IDs-TES_Palevioletred3
Genes (42): ALG8 ATP6V1A B4GALT4 CASQ2 CCDC83 CFAP44 CLDND1 DDIAS DNAJB13 ELMOD1 ESD FAM124A GDPD4 GPA33 HEMK2 HEPHL1 KCTD21 LHX4 M6PR MAB21L1 MED4 METTL16 MRE11 NAA50 NUDT15 P4HA3 PHC1 PLEKHB1 POLQ RAB38 RHNO1 RUFY2 SIAH3 SLN SPICE1 SYTL5 TAFA1 TMEM135 TRPC4 VAMP1 WARS2 WDR3

Column: 12864_2024_10573_MOESM1_ESM.xlsx-b_GEN_IDs-TES_Darkolivegreen
Genes (113): ALYREF AP1B1 ATG12 ATP5F1B ATP5F1E ATP5MC3 ATP5MF BBIP1 BMAL2 CCDC25 CCDC27 CCT7 CDKL1 CERS2 CFAP77 CIAO2A COX7B COX7C DAD1 DENND4C DNAJC13 DPCD EEF1B2 EIF1 ETHE1 GATAD2B GCNT1 GOLIM4 HYPK IGDCC4 ITGA2 LIG3 LRRC30 MCIDAS METTL27 MID1IP1 MPC2 MRPL55 MUSK NDUFAB1 NDUFAF8 NOP16 PBX1 PDCD10 PHB1 PPIB PPIH PRADC1 PRELID1 PTP4A2 RABGAP1 ROMO1 RPL10A RPL11 RPL13 RPL14 RPL18A RPL21 RPL23 RPL23A RPL24 RPL26L1 RPL27 RPL27A RPL30 RPL32 RPL34 RPL35A RPL36 RPL37 RPL37A RPL38 RPL4 RPL7 RPL7A RPL8 RPL9 RPLP0 RPLP1 RPLP2 RPS11 RPS12 RPS13 RPS14 RPS15 RPS15A RPS16 RPS17 RPS2 RPS23 RPS25 RPS28 RPS3 RPS3A RPS4X RPS6 RPS7 RPS8 SERPINI1 SLC5A6 SNRPC SORD SSBP2 SSR3 SYCE2 SYNE1 TBL2 TIMMDC1 TRPM6 UBA52 WSB2 ZC2HC1A ZMAT5

Column: 12864_2024_10573_MOESM1_ESM.xlsx-b_GEN_IDs-TES_Magenta
Genes (252): ABCB10 ABTB2 ACAT1 ACYP2 ADAM12 ADD3 AIF1L ALDH3A2 ANOS1 AP4B1 ARL4A ARPC1A ASPH ATF2 ATP2A3 ATP6V0A2 BCO2 BIN1 BIRC2 CA10 CADM2 CALM1 CAV1 CAV2 CBLN2 CD59 CDC42SE2 CHST2 CIRBP CLDN11 CLDN18 CLSTN1 COLEC12 COMMD10 COMT CRYAB CRYM CTSL CTSO CXADR DCBLD2 DENND5B DHH DNAJC25 DUS3L DYNC1I1 DYNLT3 EDN3 EEPD1 EPS8 ERP29 EXOSC2 EYA2 FAAH FAAP20 FABP7 FADS1 FADS2 FAM181B FBF1 FGFRL1 FKBP5 FLVCR1 FRAS1 FRMD4B FRMD6 FYN FZD3 GABARAPL1 GAMT GAS2L3 GAS7 GBE1 GJA3 GNB1 GNG10 GPM6B GPR21 GPR37 GPSM1 GPT2 GRM4 GUCY1A1 HACD3 HDAC1 HERPUD2 HEXB HIGD1A HMG20B HPCAL1 HSBP1 HYCC1 IGSF3 ILDR2 INHBB ISYNA1 ITM2A IVNS1ABP JPH1 KIAA0513 LIMK2 LIPG LPAR3 LRATD1 LRRC75A LSM4 LYSET LZTS3 MAF MAP2K2 MAPK13 MARCKS MBOAT2 MCM2 MCM5 METRNL MFAP3L MIA2 MIB2 MICAL1 MIXL1 MPPED1 MRPL38 MSANTD3 MSN MTAP MTHFR MTPN MUTYH NAAA NACC2 NAV1 NCEH1 NECTIN1 NISCH NKAIN4 NKD1 NOA1 NR5A2 NRSN1 NTN4 OSBPL9 OSTC OXCT1 P4HA1 PBX3 PCDH19 PDE8A PEX3 PFKFB2 PGAM5 PGRMC1 PHETA2 PHYHIPL PIK3CB PIK3CD PIP5K1B PITPNC1 PLA2G15 PLAU PLEKHO2 PLSCR5 PNRC2 PPM1K PPP1R27 PRDX1 PRKCI PRKG1 PSAT1 RAB12 RAB2A RAB3IL1 RAC3 RAP1A RAPGEF2 RAPGEF5 RASL11B RGL1 RGS7BP RHBDL3 RHEB RHOBTB1 RILPL1 SARM1 SCCPDH SCEL SDCBP SEC14L1 SEMA3A SEMA3C SEMA5B SEPTIN10 SEPTIN5 SEPTIN9 SERTAD2 SF3B6 SH3GL3 SHTN1 SLC12A4 SLC16A9 SLC24A2 SLC25A26 SLC25A34 SLC27A6 SLC38A2 SLC39A13 SLC9A5 SMS SMYD5 SNX2 SOBP SPDEF SPOCK1 SSR1 STK10 STON2 SUSD1 SYT16 TBC1D30 TESK1 TFPI2 TKT TM4SF4 TM6SF1 TMBIM1 TMED5 TMEFF2 TMEM158 TMEM198 TMEM33 TMOD1 TMTC3 TMX1 TOR1AIP2 TPCN2 TRPC3 TUBB6 TYRO3 USP25 USP46 UTS2B VAT1 VAT1L VKORC1L1 WASL WBP11 WDR1 WDR86 WNT5A WT1 WWTR1 YWHAE
